Source: Rummagene, which extracts columns of genes from supplementary tables. Genes are given as human symbols even where the study used another organism, and not in the table's order.

Genes (5): FGF21 CYP2E1 NCOR1 ACTB LIFR
Column: fcell-13-1643250.nxml-TABLE_1-Gene

Paper: PMC12479408
